Paper: PMC12797014
Gene lists read by software from the paper's tables and supplementary files (Rummagene). Names were converted to human gene symbols, whatever the organism studied; row order is not kept.

Column: HED-48-486.nxml-TABLE_3-Unnamed_0
Genes (6): CDK12 FGFR3 MARVELD3 PDXK PIK3C2A PINK1
